Source: Rummagene, which extracts columns of genes from supplementary tables. Genes are given as human symbols even where the study used another organism, and not in the table's order.

Genes (100): P2RY4, P2RX7, ORAI2, PANX2, MCOLN3, TRPC5, CACNA1C, P2RY1, CACNG2, CACNA2D1, PKD1, SCN11A, CACNA1H, CACNA2D3, SCN4B, CACNA2D2, STIM2, SCN3B, SCNN1D, PANX1, KCNMB4, CACNA1D, P2RX2, ITPR3, GJC2, TRPC3, ORAI1, ITPRIP, MCOLN2, TRPV3, P2RY14, PKD2, SCN5A, CACNG4, TRPC6, CACNB4, TRPC1, TRPM6, GJB6, CACNG1, SCN8A, P2RX3, CACNB2, SCNN1B, GJA8, TRPS1, GJA5, CACNG3, TRPM3, TRPC4AP, SCN10A, CACNA1E, SCNN1A, GJD2, ITPR1, SCN4A, P2RX6, P2RY12, PANX3, RYR2, RYR3, CACNA1B, CACNA2D4, P2RY13, P2RX1, CACNB1, CACNA1S, GJD4, TRPV2, PKD2L1, TRPC4, GJC1, ITPR2, TRPA1, P2RY2, GJA1, SCN2B, P2RX5, TRPC7, TRPM1, GJA3, STIM1, GJB1, PKD1L2, GJB3, TRPM5, GJA4, KCNMA1, P2RY8, TRPV1, CACNG5, CACNA1G, P2RX4, CACNA1I, PKD2L2, TRPM8, SCNN1G, GJA9, TRPM2, KCNMB2
Column: 41467_2018_7661_MOESM2_ESM.xlsx-Sheet1-Supplementary_Data_1_RPKM_of_genes_encoding_ion_channels_investigated_in_RNA-Seq_analysis
Caption: To shorten the candidate gene list (Supplementary Data **1**)  Supplementary Data 1

Genes (23): ACTB, ORAI2, PANX2, ORAI1, CACNG3, STIM2, PANX1, TRPV2, CACNA1C, PKD2, ITPR1, GJB3, TRPC1, CACNA2D2, STIM1, GJC1, SHH, CACNA1H, PTCH1, ITPR2, LEF1, KCNMA1, CACNA1G
Column: 41467_2018_7661_MOESM1_ESM.docx-1-Gene
Caption: the ion channels involved in stage-dependent current changes, we compared the transcriptomes of H&H 3**1**  Supplementary Information

Paper: PMC6299091
